Paper: PMC9404304
Gene lists read by software from the paper's tables and supplementary files (Rummagene). Names were converted to human gene symbols, whatever the organism studied; row order is not kept.

Column: Table_2.docx-0-Gene_Symbol
Caption: (SPARC, HAR1B, TMPRSS4, RASSF1A, HOXA9, PTEN, CDKN2A/P16) mainly related to lung cancer (36–59), ( **Supplemental Table 2**)  Click here for additional data file
Genes (15): ABCC2, AKR1C2, CDKN2A, GCLC, GPX2, HOXA9, KEAP1, NFE2L2, PGD, PTEN, RASSF1, SPARC, SRXN1, TMPRSS4, TXNRD1

Column: Table_1.xlsx-Targeted_CpG_METH-A_panel-Gene
Caption: about the CpG sites included in the methylation NGS panel were fully listed in **Supplemental Table 1**  Click here for additional data file
Genes (14): ABCC2, AKR1C2, GCLC, GPX2, HOXA9, KEAP1, NFE2L2, PGD, PTEN, RASSF1, SPARC, SRXN1, TMPRSS4, TXNRD1
